Paper: PMC6941135
Source: Rummagene, which extracts columns of genes from supplementary tables. Genes are given as human symbols even where the study used another organism, and not in the table's order.

Column: ijms-20-06338.nxml--Protein_or
Caption: cell response, which seemed to be driven by the presence of particular PMCA isoform (**Table 1**)  Summary of differences between PMCA2 and PMCA3 down regulation in PC12 cellsPMCA1PMCA2PMCA3PMCA4Total PMCASERCA2SERCA3CaMCaNL-type VGCCP/Q-type VGCCT-type VGCCCCR1CCR3CCR5IP­3R1IP­3R2IP­3R3Total IP­3R
Genes (10): ATP2A2, ATP2A3, ATP2B1, ATP2B2, ATP2B3, ATP2B4, CALM3, CCR1, CCR3, CCR5
